Paper: PMC12802204
Source: Rummagene, which extracts columns of genes from supplementary tables. Genes are given as human symbols even where the study used another organism, and not in the table's order.

Column: mbio.00219-25-s0001.pdf-13-Y_lipolytica_gene
Genes (6): ENO1, HK1, PGK1, PFKM, TPI1, SLC5A5

Column: mbio.00219-25-s0001.pdf-13-S_cerevisiae_promotor
Genes (6): HK2, TPI1, TRAF3IP2, PGK1, ENO2, USP7

Column: mbio.00219-25-s0001.pdf-13-S_cerevisiae_terminator
Genes (6): USP7, ENO1, HK2, TPI1, ENO2, PGK1
